Paper: PMC8034124
Source: Rummagene, which extracts columns of genes from supplementary tables. Genes are given as human symbols even where the study used another organism, and not in the table's order.

Column: 12886_2021_1903_MOESM1_ESM.xlsx-Sheet1-Unnamed_7
Caption: Additional file 1
Genes (60): ADAMTS5 ADH1B ADIPOQ ALX1 APOLD1 C1QA C1QB C1QC CCDC80 CCL13 CCN1 CD209 CD36 CFH CHAD CHI3L1 CIDEC COL11A2 COL3A1 CSTA CYBB DAB2 EGR1 EMB F13A1 FABP4 FMO3 FOS FOSB GPAM GPNMB KLB LAIR1 LEPR LGMN LPL LYVE1 MAB21L2 MAF MGST1 MPEG1 MRAP MS4A4A MS4A6A MXRA5 NR4A1 PLA2G5 PLIN1 PPL PPP1R1A S100A8 SCARA5 SELENOP SFRP1 SGCG THBS1 THRSP TMEM37 UCP2 VSIG4

Column: 12886_2021_Article_1903.nxml--Gene_Symbol
Caption: network in Fig. 2 shows the identified regulatory pathway of TED biomarkers consists of **3**  Results of various enrichment analysis of identified gene biomarkersinflammatory responseHIF1ACXCL8CXCL10IL10IL17AIL22IL4IL6IL13IGF1TGFB1IFNGTHBS1TSHRTNF-AlphaHLA-CCST3SERPINA3EGR1FOSMAFNR4A1Gene count
Genes (17): CST3 CXCL10 CXCL8 HIF1A HLA-C IFNG IGF1 IL10 IL13 IL17A IL22 IL4 IL6 SERPINA3 TGFB1 THBS1 TSHR

Column: 12886_2021_Article_1903.nxml--Genes
Genes (21): CST3 CXCL10 CXCL8 EGR1 FOS HIF1A HLA-C IFNG IGF1 IL10 IL13 IL17A IL22 IL4 IL6 MAF NR4A1 SERPINA3 TGFB1 THBS1 TSHR
